Gene lists read by software from the paper's tables and supplementary files (Rummagene). Names were converted to human gene symbols, whatever the organism studied; row order is not kept.

Genes (71): DHRS9 GAS1 C1QTNF3 IGFBP1 ATF3 GDNF NR4A3 CYP24A1 CFAP144 BTG2 CYP11A1 BPIFB1 HSPA1B UQCC5 TAFA5 CDC42BPG PADI1 PGF CCDC159 BRF2 FOXD3 KNG1 ERICH5 CCDC33 TMC8 MYCBPAP BAIAP3 HSPA1A LBH HCAR2 COL9A3 EMC6 MRPS18A C11orf96 DOK6 FOXQ1 ANKDD1B YBX2 SPINK1 MAFA PI3 ELOVL3 BST1 GZMM ZNF883 OR1J1 ATP6V0C H1-2 PRKCG H1-4 HTR1D CIMIP2C HSPA6 TAF11L11 TEX15 SAA1 EGR1 MUC5AC ARHGAP8 SEPTIN4 BIRC7 APOBEC3B ACOT11 H2BC6 TDRD6 H4C14 ELANE CYGB SLCO1B1 RHCG OSR2
Column: 41467_2025_56691_MOESM4_ESM.xlsx-Fig_S56-GeneSymbol

Paper: PMC11790973
